Paper: PMC10111756
Source: Rummagene, which extracts columns of genes from supplementary tables. Genes are given as human symbols even where the study used another organism, and not in the table's order.

Column: 13059_2023_2897_MOESM13_ESM.csv--egene; 13059_2023_2897_MOESM14_ESM.csv--egene
Caption: the GWAS signals of the most important traits from the enrichment analysis (Additional file **13**)  Additional file 13: Table S18. Colocalization results for eQTL signal with GWAS signal
Genes (5): SMDT1 RPS26 RNASET2 HLA-DQA2 TMEM176A

Column: 13059_2023_2897_MOESM4_ESM.csv--ProbeName
Caption: filtering strategy, (3) an improved computational pipeline for better handling the missing values, and (**4**)  Additional file 4: Table S3. eQTLs for major cell types
Genes (1409): SLC15A4 KIF16B NOP53 HLA-DRB1 SAMD12 SVBP GSTM3 NEK11 SYVN1 QDPR GTF2H2 B3GNT7 DPF2 OSCAR RFXANK KCNK17 WDR25 CACNA1A BKGD STMN3 C2orf92 ADCY9 MRPS34 ST6GALNAC6 FAM13A GAPDH PTGIR CNN2 NAAA INPP4B KLHL6 RPS8 GAA ZNF169 YWHAH CD59 U2AF1L4 RBM11 BTN3A2 MT1F B4GALNT3 GRAP2 ADAM12 SHROOM1 STOX1 IQCN MASTL TMEM60 VMA22 PTGR2 NMT2 JAZF1 ADAMTS6 GCC2 EFHB ABRACL SHTN1 FAM184B GLRX ASGR2 CCNG1 NLRP2 ATP5MC2 ILDR1 FKRP CCT3 KRT73 SGF29 SARS2 DOP1A LILRB4 CD3E THEMIS2 CCDC74A NFE2L3 WEE1 ATP5F1A PRSS57 SNX25 ARRDC5 HSD17B14 F13A1 RDH5 MAP9 KLHDC10 RGS17 ACTMAP RPS25 RPL12 PLEKHA1 TM6SF1 MCC CCT6A CCT4 ZFP82 CTSK AHI1 LMAN1 FBXO3 NDUFAF7 TRIM23 H1-0 DNAJC16 CCZ1B ACSM1 RPL27A PPCS CHN1 PF4V1 NOD2 ATP1A4 GSAP SESTD1 NCLN DHX32 ZNF677 ORMDL3 CTSL HLA-DRB5 SCGB3A2 UBXN2A RAB6B ZNF697 UBE2E3 TYW2 ABR SUPT5H FPGT FAM107B NOTCH4 FMN1 CENPP DYNLT2B FXYD2 AKAP8 MRPS10 NDUFA3 POLI BCAT1 LCN8 SPATC1L NXF1 CLIP3 TMEM63C IL15RA ERN1 ATP5PO MBOAT2 PANX1 ARL14EP HNRNPUL1 C11orf21 RIN1 ALDH9A1 UTP25 UBE2N TCP1 FOXN2 ZNF502 BLVRA ARSA POLM CCT8 ULK4 MPHOSPH6 SLC41A1 EIF3G FAM174C RAB11FIP2 ZNF540 PGGHG LSP1 POFUT3 KANK1 DNAAF1 ANAPC13 NEMP2 WWC1 SELENOM XKR9 WDR18 TEDC1 SLC25A1 PTPA DSTN KIAA1328 YTHDC2 RAB11B SMIM19 CAVIN3 AFG2B MFN2 KCNN4 ACOT4 ACP5 CTSW MRPL51 NHERF1 HSPB1 ANKRD44 MDM4 EMC9 CCDC152 GALNT2 AGA SAPCD2 CDC7 PRPF6 AKAP7 HM13 EIF5A BORCS7 DDX43 NAGK BLTP3A RAB38 ZBTB10 SYNM PPIL3 COA6 PMS1 ZNF124 XCL2 MUC20 SURF1 CSNK2A2 ELP5 CDC42EP1 KLRG1 YDJC PPP1R2 PLEKHH2 RAP1B STAP1 YEATS4 ZBTB25 DBI SIDT2 CENPK SIRAL2 TRAPPC4 PDCD5 PGPEP1 DISC1 PSME1 NEDD1 RAB11FIP4 IL10RB TMEM91 SLC25A32 ZC3HAV1L ITCH MSR1 KNSTRN KALRN IGFBP3 MXRA7 TMEM121B LRRIQ3 AFAP1 MAP3K13 RNASET2 CRYM RSL24D1 RRP7A SLC2A8 PCSK5 RPL11 EIF1B CACNB4 NPTX2 WDR7 PABPC1 PKIA BTBD9 ZNF205 CALHM6 NME4 ZFP90 USP37 GPX7 DMAC2L CCZ1 HMBOX1 TP53I11 GINS4 DYNLL2 MRPL41 CST3 LRRC14 CERS4 SACM1L AMDHD1 PROK2 THUMPD3 TMEM176B REEP3 FYN FAS DCXR TSKS ZNF572 NTAN1 TMEM79 CES1 IQCB1 ATP23 VIPR2 FTCDNL1 CD6 KPNA2 PPP1R17 CASP8 CAPG MAP3K5 MEAF6 ZSWIM7 CXCL9 IFFO2 TUFM MPPED2 DDT C1QB PRKCB HEBP1 TUBE1 IQSEC3 CCR6 MRPL34 LEMD3 CEP128 MICU3 USP40 RNF144B FIGNL1 CTU2 KRT1 AK5 XRRA1 PAFAH1B2 POLR2A BATF3 AMT TNFSF13 RBMS2 TTC39B UFL1 TAGAP LGALS9B ANKRD50 DAZAP2 BIK HSPA1B MS4A14 GRIK4 OLIG1 PLEKHD1 ARPC4 CCDC88B PLCB1 GGCX TBC1D17 FIBCD1 CHAF1A RAB29 AKR1B1 DRC8 FAM114A1 SLC38A1 UBR7 COL18A1 NECAP1 RNMT CHI3L2 WASHC3 MARCO PRX ZC2HC1A CXCR4 TECR RAP1A TMEM204 TRAPPC2L PPP1R14B IGFBP2 CHURC1 SNRPD2 PBX3 PPM1M TACSTD2 TPRA1 TSLIG3B ACAT1 ACTA2 NOD1 BAHD1 CPVL HLA-E LYZ MRPL36 LGMN SRPK1 BCL7B IGHMBP2 FNBP4 ZNFX1 RPH3A CFD ADRB1 VAMP5 KLRK1 ZNF138 WIPI1 ARHGEF10 GNGT2 SCRN2 CACNA2D4 LRP12 EIF2A LATS2 GSDME FHL3 KLRC4 SERPINB9 CCDC15 SAMD3 AQP11 IFI27L2 GCK NDUFAF2 SLC25A29 FAU FCER1G COX6B2 DKK3 RBM43 ATP6V1E2 GPN3 PNP RNF207 MAFF PTGDS WDR62 KNDC1 VAT1 HLA-DQA1 SLC27A1 SERPINB10 RPS9 LPAR3 CTSG CUBN ZNF532 MT2A CEACAM21 GINM1 PLTP MORN3 EPHB2 ADK CDC14A KMT5C GDPD5 PRNP KRABD2 REX1BD CCDC50 TSGA10 NSF ZNF718 MARCHF10 SLC44A5 VRK3 SCFD1 CHRNE CSTB TPMT KCNJ2 MRPL10 CHGB DEAF1 FES KRT2 CPNE1 TPGS2 IFNLR1 ENOSF1 ICA1L COMMD5 NCF2 LAPTM4B ANKRD55 PDCD6IP VAMP4 MED16 C6orf62 NSUN4 GTF2A2 TSPAN33 CHPT1 MRPL42 PAPOLA FKBP11 CMTM8 ZG16B SLC12A7 BMAL1 LONRF2 TFAM PAM ZNF467 SIRT1 CLEC6A DRAM2 SRP14 MT1E DTWD2 CFAP95 MTPAP XBP1 MORC3 HLA-DQB1 CD151 ZNF501 TYMP PSMD13 BOK C9orf78 PLEK ETV7 RAD54B TGIF1 FOXRED1 CITED4 GEMIN2 POMZP3 CD8A SIRPB2 STMP1 IQGAP1 PLGLB1 F2R GPX1 NT5C3B TMEM9 KDSR IMP3 SLC2A14 ATG10 MCF2L2 COLGALT2 ZNF493 PADI2 RDX THBS1 NPHP3 BANF1 TLE4 ATF7IP BTN2A2 AGL PSMB9 DDRGK1 FAM167A JUP FAM91A1 ZBTB14 NUDT7 RAC1 RPL10A KRT10 RPL14 SDK2 SNRPC FAAP20 PGBD4 PTK2B IL12RB1 DDB2 ERAP2 MED31 ASF1A SLC35F3 SAT2 TCIRG1 LIAT1 ARMH1 SERPINE2 KRT86 MRPS9 IL6ST PRR14 HLA-C NMRAL1 RPS26 KRTCAP3 JAKMIP2 IQGAP2 ZNF681 UBE2F RMI2 ARPIN PPHLN1 CLEC4D PPIE CLEC12A C20orf204 UBLCP1 TGFB1 TPD52 ATP10A TCN2 EFHC1 MAX CLHC1 UBE2J1 NQO2 DDX39B RPLP2 TRIM65 ZNF875 HSD17B12 GSN KISS1R SYCP2L ACYP2 MGRN1 PXYLP1 BDH2 RAD51C SYTL2 KRT72 CD40 SULT1A2 CHST13 ARPC5 SFT2D1 KLRC1 ABTB1 BTN2A1 INSR ATP13A3 PDGFB CBX6 IMMT MBTPS1 ABCG2 PDE4B NAT1 H2AZ1 ZNF266 EBLN2 PWWP2A HOXB2 KBTBD7 RNF43 FRS2 S100B NBEAL2 DNAJC8 IRF6 GBP3 MAP1LC3B TXNRD1 SCAMP4 ARHGEF17 EZH1 MOB3C PRMT6 COL5A3 NTPCR RIC8A FKBP1B PSMA4 MYOM2 CTSF LDHC ZNF83 CARMIL1 METTL26 TTC39C TBC1D9 ZNF773 EVI2A LRRFIP2 BIN1 CFL2 DZIP3 HLA-DOB MRPL18 KCTD11 SCD5 CHPF GM2A ALDH18A1 PGLYRP2 ADAM15 FDFT1 ACSL5 ITGAD STXBP4 ZSCAN30 VPS29 PLA2G4C SHKBP1 XPNPEP3 FADS1 GNG8 LAIR2 LRRC37A2 PGAP6 CD5 ATP1B2 ADH5 NME1 IL32 ARID5B CORO1B BEGAIN DDX20 RPS10 LRRC8B CCR5 TMEM68 FAM168B METTL18 HP KDELR2 PRKAR1B ZNF600 PAX8 LPIN2 GLMP RPS3A KLHDC4 TIE1 OSBPL8 EI24 RNF217 ADPRHL1 USP53 ZNF215 CEBPB LIMK1 CCDC25 THUMPD1 RRP12 FCER1A LPIN1 LRPPRC JAML PRELID1 PRMT2 TWSG1 CELA1 PGM1 PEX6 NRG1 IFI27L1 KLRC3 CNOT11 CSF1R PILRB BRI3 VRK1 COG5 GCDH SPECC1 CLK4 ZNF429 ARHGEF19 RALA MED21 CDC16 RNF175 ROBO3 ANTKMT GPR27 ITGB2 GLTP FEZ2 LMTK1 VSTM1 VCAM1 MAP7D1 ZNF552 FXYD7 ASRGL1 HIGD2A RBBP8 ARHGAP5 STEAP3 ADIRF AMZ1 DAZAP1 PPWD1 OGDH TOMM34 NT5C3A ARRDC2 DGKQ YBEY STX2 MPC1 MEI1 PRDX2 DPY19L1 FUT7 TMC4 TMEM217 PAG1 TMED9 RSU1 TSPAN15 ANKH FPR1 FCN1 ANKRD36 CNDP2 DESI1 CPA5 ARHGAP11A P2RX1 SRSF10 ZNF708 CENPU DCAF4 CEP15 CXCL5 TSTD1 MYO1F TRAPPC10 TCTA GFPT1 ZNF586 SCGB3A1 POLR2I CCSER2 RPS5 ADCY7 HEG1 RPL36AL HAT1 ANP32E FBXO2 SLC27A2 PHOSPHO2 EXOSC6 EMP1 AOAH LIPT1 SFMBT2 RPS18 TMEM14C EXPH5 LIMS1 LRRCC1 IL2RB SDC4 OSGIN2 DOK2 PCBD1 B3GALNT2 DUS2 FAM81A AK1 SLC40A1 COX7A2L OSBPL3 GNMT CD9 HAGH NUDT2 MIOS NFE2 UBE2D1 GSDMA NMRK1 GSTM4 USP15 MGMT STXBP2 DUT EEA1 DIXDC1 EBPL SGCB TMEM255B KCNA3 NRROS HADH VPS53 NDUFA10 FTL TSPAN4 RPS16 REEP4 KIR3DL2 SFXN3 OPTN ANPEP GALM TRAM1 CARS2 SERPINB6 DIP2A RAD52 FOXK2 VNN1 ADARB2 RPL28 COPS3 CDO1 LRRC61 ANXA4 TENM4 MRPL43 NUDT12 ARL17A PFKP LIPN RETREG1 TOR4A ROGDI PTGR3 POU6F1 SMAD5 PPFIBP2 PPAT SUSD3 ZNF253 NPC2 SNX16 ISCA2 SYS1 LEPROT ST6GALNAC2 GRHPR NDUFA12 DNTTIP1 ZNF506 PTPRM HNMT NDUFS5 LAPTM5 RIPOR2 CMC1 ENC1 CCT7 HIVEP3 ANKRD35 XCL1 CDC42 KRI1 POP5 ANKLE2 C19orf84 MINK1 CCS SAMD10 RPL8 DYNC2H1 TREML4 ATIC PDXK MYCBPAP PAXBP1 LIPA ANKUB1 FCHO2 SVIP BMP2 SLC25A24 IL18R1 CWF19L1 RBMS1 TMEM80 ARL16 PPP4R1 MTMR3 CCDC32 S100P LYAR HELB SLC35C1 RNF150 PSMB11 FRG1 DR1 CKAP2 CAMKK1 SRD5A3 SPSB2 TIMM13 KCNAB2 BRD7 NCOA7 PPP5C TMEM220 HELLS FCHSD1 KLF5 ZFP62 SRP72 KLRC2 STX8 TBCD HPD STK4 INAFM2 LSM1 FTSJ3 GLRX5 GDI2 CTSH ZYG11B PARD6G LRRC7 DAD1 FAM43A SLC4A7 TMEM18 SPNS1 NELL2 TRIM16 PIGP SMDT1 IGSF22 APOLD1 MAP3K7CL G3BP2 MARK3 KIF1B ZFP28 VCL CBX5 TMEM156 HPS5 FADS2 WARS1 YIPF5 NOP10 NUP107 OSBPL7 YJU2 EPSTI1 ZP3 MZT2A DMKN ESR2 NDFIP1 PPA1 SKAP1 ECHDC2 TAPBP UQCRH SERAC1 FZD6 TIGIT TSPAN32 MYO16 SAXO6 ST6GALNAC1 APBB2 FGFBP2 BCL2L13 SETD9 SAMD14 ELOVL6 MPZL2 PARP16 BAALC TFG SLC22A15 INTS5 PARVB TMTC4 PSD4 RIBC2 POGLUT1 POU2F1 CDA CYTL1 PARP8 PAN3 COPB1 PFN2 C5orf34 HSD17B7 TTC19 IFT88 CRYL1 TIMM10B DNLZ CHCHD2 STMN1 HSD17B11 TRIM22 DNAJC15 C19orf53 RAB4A SH3YL1 CTSC LRP6 ACAT2 COX6B1 NPIPB2 IFITM3 TAPBPL COMMD6 MRPL14 CEP19 MINDY2 RNF166 CCDC12 AKAP10 ZNF100 LGALS9C SNPH VARS2 PACRGL LRRC8D NPTXR ZNF519 PIP4K2A FAM89A EXOSC9 RNASEH2C CTLA4 UNC5B WDR45B C3AR1 BCL2L14 ASNSD1 SLC25A13 IMPA1 GRAMD1A PLEC SPATA20 LILRA1 CENPQ ACTR2 ANK3 DDX11 ZNF302 TOMM7 FAM241A CCDC97 MPZL3 KLHL42 MRPL21 ZNG1B CLN8 UACA KIAA1143 DOCK2 LXN CLEC4E EIF6 ZNF257 GTF2H1 ARHGAP24 PPDPF ZFP57 GTPBP8 PURB NELFCD PASK MS4A7 TRPM4 ADAM17 PLXDC1 RPH3AL CFLAR ADGRE1 DDX60L ZNF80 RDH13 ZNF385C CCDC167 DNTT DAP PLAAT3 PRAM1 PHACTR4 YBX3 LRRC37A CDK5R1 PLA2G2C FAM3B HDDC3 TMEM176A TSSK6 DCTN5 TSPAN3 TBCA ACCS TRIM58 CLEC4F ADGRA3 DTNBP1 DUSP18 PVALB SLC67A1 SMG1 UAP1L1 NFXL1 CD55 CLTB HSPBAP1 HLA-DPB1 LAX1 LSM8 MYH11 FGFR1 MGST3 CSKMT CD52 PPIA APOBEC3G DNAJC25 RPL22L1 TMEM50B ACO2 GNLY MMEL1 FN3KRP GATC EREG METTL27 TAFA1 HDDC2 LAP3 SLC7A8 TNK1 B4GALT4 ZNF793 SLC2A3 SHMT2 GRK4 BRK1 ZNF667 SAMSN1 EMC2 NSG1 YRDC ID3 ANKDD1A ZNF738 DNAAF11 PEX7 HAGHL NR2F6 DDX5 CBR3 AP5S1 LGALS9 DMXL2 DLG5 MYO6 SLFN5 FASN PRUNE2 NSA2 SLC15A2 SVIL SAR1A PITPNA F5 CCDC77 SYNGR1 LZTS1 CCDC146 SIGLEC14 RNPEP TIAL1 RABAC1 ATP9A ATP5MC3 CPEB2 LCLAT1 FCRL5 HLA-A PRR4 HPCAL4 ZNF333 RGS16 TSPYL1 CAST SLC22A5 PLCL1 BLK TBKBP1 GSKIP EEF1AKMT2 PGGT1B METTL22 BTBD19 USP47 LCP1 FCRL3 GTF2F1 IL12RB2 JAKMIP1 UBXN6 ENDOG ISM1 NTNG2 ANXA1 ACOT13 LACTB LIMD1 CD53 SCN8A TNNT1 CRYZ SPRYD4 HACE1 GGPS1 SEPTIN2 GORAB PCSK7 WASHC2A POLR1D ZNG1A CARS1 HDLBP BIN3 TMTC1 SELENOW LPAR2 RRM1 DGCR6 MX1 UGDH TUBGCP4 NBPF3 USP44 CSGALNACT1 PRKCA AIF1 LOC124902694 DGCR6L CTNNA1 MDGA1 QTGAL NAPRT LRFN2 CPT2 PLPP2 PEX11G KIAA0753 SIRPB1 TMEM230 SLC22A16 ATP2A1 TMEM41B ZFAND2A LYRM4 FLT4 FBLN5 ELP2 CERK NTAQ1 MDH1 VDAC2 NTSR1 TMEM128 KCNMA1 PLEKHG3 PPP1R9A POMC YPEL4 CCDC180 ARPC5L ZNF334 ANKAR CNOT9 ACVR2B SELL VASH1 SETD1A UTS2 CRACR2B TMEM50A HLA-DQA2 RAMP1 GBP5 LLPH ATP9B GEMIN7 ZNF155 EMC7 CD247 EEF1A2 COX17 LGALS2 ADAT1 ITGB3BP SUSD1 TNNT3 CIAO3 DOCK7 FOXRED2 NDUFS8 SIGLEC12 DNAJC27 NINL TMEM273

Column: 13059_2023_2897_MOESM4_ESM.csv--HGNCName
Caption: filtering strategy, (3) an improved computational pipeline for better handling the missing values, and (**4**)  Additional file 4: Table S3. eQTLs for major cell types
Genes (1425): HEG1 SCO2 YIPF5 LYAR YJU2 TMEM156 PSMD13 POP5 TWSG1 CCNG1 HPS5 CD55 AK5 PRDX2 PTPA HLA-DQA2 GALM ALDH18A1 SMG1 CACNB4 ROBO3 GBP5 LYRM4 SYNE3 RAMP1 MZT2A PPP1R17 SETD1A ADAM15 MTPAP DUSP14 MYOM2 SERPINE2 RPS18 TLE4 KMT5C MYO1F ANXA4 KLHL6 POFUT3 KIAA1328 GINS4 FNBP4 IGHMBP2 DDX20 ZFAND2A CBR3 JAKMIP2 S100B BEGAIN RPS16 SPECC1 PAM CTSF LZTS1 NFE2L3 TSPAN4 RRP12 UBE2J1 WDR7 MAX GRK4 FAAP20 ATP9B RAP1A PARP8 CCT8 TRIM65 MT2A PRUNE2 ADGRE1 TRIM23 HNRNPUL1 CCL3L3 EIF6 ADAM17 PGLYRP2 REEP4 SRSF10 RAB11B KLHDC4 SFMBT2 ERAP2 MAP3K13 TYW2 EBPL HACE1 FAM89A TUFM COX7A2L ZNHIT3 PPP1R9A GPX7 LAIR2 SLC25A1 TOR4A POGLUT1 F2R CDO1 TNNT1 RIC8A POLR2I YBX3 CCDC167 CCZ1 PSMB11 TSPAN3 HSPBAP1 CD6 BRK1 TRIM58 PLEC EEF1A2 CLTB IQCB1 SURF1 MYCBPAP INSR DDB2 DUSP18 GLMP OLIG1 OSCAR CENPQ ZNF532 LRFN2 FBLN5 APOLD1 SVIL ZNF667 MARCHF10 OSBPL3 HLA-C ANPEP MRPL51 GRAMD1A GINM1 STX2 YPEL4 DCXR ABTB1 ELP2 RBMS1 GTF2F1 GSTM4 ENDOG XRRA1 PSMB9 HELB PGPEP1 GNGT2 NPHP3 KIAA1143 DOCK2 USP40 NOP53 EMP1 IQGAP2 TBC1D17 LRRC61 SIRPB1 GTF2A2 CSF1R NDUFAF7 B4GALT4 GSAP VCAM1 PLCL1 XBP1 RMI2 NTSR1 BORCS7 NDUFA10 CAST CAMKK1 CHPT1 RPL14 PLGLB1 ZNF552 PDCD6IP FAM81A SESTD1 DGCR6 LCP1 MSR1 CSNK2A2 PRR14 F5 TBCA ZNF540 RAB38 JAML WDR45B RPS26 SLC25A32 ZSCAN30 TAFA1 AMDHD1 YTHDC2 STMP1 HAGH BTBD9 GSTM3 ELP5 TFG HEBP1 CSKMT MIOS SFT2D1 SHROOM1 GTPBP8 SELENOW LIMD1 KLRC1 FIBCD1 ARPC5 WDR25 XCL2 SLC2A8 PANX1 ARHGAP24 RABAC1 SAR1A STK4 NAAA LGMN TXNRD1 MINK1 KRT10 MGRN1 LIPT1 TMTC1 ST6GALNAC2 IFI27L1 SLC35F3 ATIC CD9 TMEM91 KLF5 MCF2L2 FXYD2 STEAP3 AKAP7 CD59 FMN1 NPTXR CTSH PPWD1 ZNF253 FCHSD1 ATF7IP TIAL1 KIAA0753 COLGALT2 TCN2 PXYLP1 TAGAP TMEM176B TMEM14C TRIM16 TTC19 VSTM1 BOK SAMD10 CTU2 NEMP2 SLFN5 SLC25A29 FAM107B FEZ2 CFLAR FKBP1B SLC15A2 HEATR9 SMAD5 VPS53 ARMH1 FBXO3 SPATA32 COMMD6 TMEM128 SLC2A14 CNN2 ILDR1 CPVL MRPL36 TMEM9 DMAC2L PDCD5 PGM1 CDC14A CENPP FCRL3 GGPS1 TMEM79 KDSR GLRX PRPF6 PGGHG NUP107 NR2F6 FAM43A FCER1G CD151 CUBN MORC3 TBC1D9 IGSF22 SLC2A3 KCNK17 ACYP2 ADH5 GNMT KDELR2 ANKRD50 ZNF155 MGMT TIE1 PDGFB CD53 MAP3K5 NCOA7 PHACTR4 GLRX5 TSPAN15 KALRN EI24 AGA NECAP1 FTSJ3 TNK1 FXYD7 PRMT6 MASTL DGCR6L TGIF1 IGFBP3 USP37 PARVB BCAT1 SHKBP1 CHI3L2 NAPRT ZNF100 IL12RB1 RAC1 NDUFS8 RAD52 DTWD2 DNAJC16 ARPC4 HDLBP KRTCAP3 PURB ZNF467 TSLIG3B NME1 KBTBD7 CIAO3 GGCX ZNF793 SGF29 IL10RB BATF3 IRF6 EPSTI1 LIMS1 MYO16 H2AZ1 GORAB PPDPF BDH2 RDH5 IL2RB FRS2 ASNSD1 CPT2 PRNP G3BP2 CDC42 UBE2E3 PGBD4 PDE4B KLHL42 TBKBP1 NME4 FOXRED1 NUDT12 SRD5A3 DMKN DYNLL2 TMEM121B ZBTB14 RBMS2 ANXA1 ZNF429 TRAPPC4 RAD54B ZNF138 ATP13A3 SAMD12 FKBP11 FRG1 RPL27A GRIK4 DSTN MBOAT2 TTC39B IMPA1 PLAAT3 CCZ1B SLC4A7 C6orf62 PROK2 ACTR2 RETREG1 CD3E CD247 TUBGCP4 VAT1 PTGIR MT1F DTNBP1 RPLP2 AKAP8 VCL ALDH9A1 NBPF12 CARS1 ITGAD LRRC7 APBB2 USP15 ASRGL1 GEMIN2 GSKIP CNOT11 TSPAN32 INTS5 CHAF1A THEMIS2 PTGDS TADA2A RRP7A DNAJC8 MX1 WEE1 ORMDL3 ZNF681 EMC7 MAP1LC3B JAKMIP1 CHCHD2 PRELID1 SACM1L JUP PASK CFL2 TMC4 AKR1B1 C11orf21 NUDT2 KCNN4 PABPC1 TRPM4 ACTMAP ZNG1B BLTP3A ST6GALNAC6 GDI2 TMEM255B UQCRH TMEM68 MPZL2 POLI CBX5 POMZP3 USP47 HLA-A SIRT1 TIMM13 ZNF333 CLEC6A ISCA2 SELL B3GNT7 ZNF169 AFG2B MTMR3 TMEM50B HIVEP3 LGALS9C CMTM8 CRYZ SIRAL2 KLRC3 TENM4 CNDP2 IGFBP2 SYS1 EZH1 COA6 LGALS9B DPF2 AHI1 S100P ARHGEF17 ZNF718 NMT2 FAM174C SERPINB9 ACSL5 MS4A14 ZNF215 DNAAF11 USP53 ANKRD35 RNF166 SRPK1 FAU RNASET2 TMEM50A LCLAT1 GPX1 PLCB1 VDAC2 RAB4A ZNF80 ACOT4 RNPEP SHTN1 GALNT2 C5orf34 ABRACL SCFD1 TSPYL1 CD8A PSMA4 EXOSC6 PILRB ZNF697 MDH1 ADGRA3 ZNF124 PMS1 C19orf84 METTL18 UBE2D1 DAZAP1 CLEC12A NOTCH4 MPHOSPH6 TMEM176A RNF144B CCDC77 AQP11 PRKAR1B KRT72 NSF ARL14EP SAT2 VASH1 ARRDC5 BTN3A2 NTPCR PLTP PPP5C HAGHL LRRC37A PARP16 SVIP AMZ1 PHOSPHO2 BTBD19 SARS2 COL5A3 SDK2 FAM241A DESI1 PPP1R2 ZFP82 ATP23 CCDC88B RBBP8 AFAP1 PAN3 HAT1 ZNFX1 ANK3 SCGB3A2 UBXN2A NMRK1 LXN ADIRF EFHC1 ZNF519 SFXN3 EIF1B RNF207 ELOVL6 ADAT1 HLA-DQB1 MAFF ANKH SCN8A FGFR1 LDHC RSU1 CDC16 NFXL1 MCC CCL3L1 ZNF334 SYCP2L ZFP62 B3GALNT2 DZIP3 NPTX2 CCDC163 ANTKMT CD5 STX8 MYO6 MRPL18 PRX GTF2H2 HSPB1 SLC22A16 FAM3B PPP4R1 CLEC4D MARCO ANKRD36 LILRA3 KIF16B TYMP TGFB1 PTGR2 IMP3 LRRC8D VRK1 LRRC8B SCRN2 PGAP6 LIAT1 LONRF2 NBEAL2 MRPS34 LAX1 POU2F1 ANKRD55 SAMD3 PLEK UBXN6 RDH13 C9orf78 MXRA7 C1QB ST6GALNAC1 IKBKE IL12RB2 YRDC SPNS1 IFT88 PRMT2 ARHGAP5 HLA-DPB1 CAVIN3 H1-0 SPATA20 DISC1 MDGA1 DNLZ TSPAN33 ARL16 FCRL5 HPD SLC25A24 CCR5 CHRNE ARRDC2 FYN ARHGEF19 CDK5R1 ANKDD1A ADK FOXK2 GAA FAM13A TUBE1 SLC27A1 ITGB3BP CARS2 SIGLEC12 OSBPL8 FUT7 RPH3AL C3AR1 PRSS57 EREG CSGALNACT1 KRT73 PCSK7 MINDY2 DIXDC1 STMN1 COG5 IQSEC3 CLN8 NLRP2 HNMT TSKS DUT NXF1 GSN CCL4L1 TIGIT DOP1A ZC3HAV1L RPL8 C20orf204 DNAJC15 NEK11 COL18A1 FBXO2 EIF5A NBL1 BRI3 PBX3 CEACAM21 AIF1 LRPPRC AOAH DDX60L SNRPC LSM1 HDDC2 HLA-DRB1 SLC15A4 CHST13 IFNLR1 DNAJC27 DRAM2 NCF2 PFN2 RGS17 KRT2 SLC22A15 PPHLN1 OSBPL7 RPS25 ADARB2 AP5S1 EXOSC9 RNMT BCL2L13 LIMK1 CCDC50 BIK SLC40A1 PARD6G CBX6 SUSD1 CERS4 LAPTM4B EIF3G ATP5MC3 WWC1 WARS1 THUMPD1 MRPL34 ADAMTS6 FDFT1 GRAP2 VRK3 RSL24D1 TTC39C NELFCD KLRC2 TECR TMEM63C IL18R1 ZNF205 XKR9 CFD CRYM NUDT7 ZYG11B HSD17B14 PLA2G2C CCDC97 LMAN1 ARSA HELLS MRPL41 CHN1 LCN8 ZNF572 TP53I11 GNLY ZP3 CLIP3 PPAT ACP5 ENC1 MRPL21 FN3KRP KLRK1 IQGAP1 UTP25 ZNF506 PAXBP1 CPNE1 FCN1 ISM1 LGALS9 MEAF6 SERPINB6 ANKAR ACAT1 ITCH FOXRED2 EXPH5 FAM167A DAZAP2 GCC2 NRG1 SLC38A1 KIF1B PTPRM PIP4K2A WDR18 IFI27L2 ZNG1A ACVR2B PITPNA FAM184B ABCG2 ZBTB25 KCNA3 TFAM ABR CEBPB LGALS2 CHPF HSD17B11 UBE2F GSTT1 PRAM1 TRAM1 LPAR3 ZFP90 LRRFIP2 AK1 ACAT2 PPIA KCNJ2 RPL22L1 SNX25 DAP PLPP2 KCTD11 FADS1 SYNGR1 MPZL3 PVALB LMTK1 PEX6 CASP8 CXCR4 HPCAL4 PLEKHD1 ZNF266 KRABD2 SMIM19 LRRIQ3 SLC25A13 SMDT1 XCL1 TMEM230 KNDC1 SAMD14 ARHGEF10 HLA-DQA1 CYTL1 ASF1A GEMIN7 SRP14 WDR62 JAZF1 RNF217 BLK TCP1 CST3 RRM1 COMMD5 INPP4B THUMPD3 RAB11FIP4 IQCN APOBEC3G CFAP95 CTLA4 NFE2 ATP10A DOCK7 FCER1A MICU3 PPCS CCSER2 BANF1 CERK DEAF1 TRAPPC2L PPA1 STXBP4 VAMP4 BAALC ECHDC2 RNF175 UTS2 KIR3DL2 OGDH PAFAH1B2 MED16 AMT HOXB2 CORO1B CCDC180 CLHC1 TCTA LPIN1 MOB3C SLC27A2 UAP1L1 DCAF4 NTAQ1 ICA1L TM6SF1 CTSW NUDT18 DCTN5 ACSM1 NAT1 SULT1A2 CCT6A C19orf53 BMP2 LEPROT TOMM34 COPS3 UACA TSGA10 MRPL43 OPTN SNRPD2 DIP2A MEI1 KCNAB2 CES1 RIN1 FLT4 RAB11FIP2 VARS2 DGKQ EFHB MRPL10 MUC20 ZNF502 DDX11 ACTA2 ANP32E PIGP GCDH IL6ST TPRA1 PEX7 MED31 SLC35C1 YEATS4 UBLCP1 FTL STMN3 CELA1 POLR1D ATP1A4 BTN2A2 PSME1 METTL27 LEMD3 LYZ CCT7 MPPED2 CITED4 UBR7 IMMT QDPR LIPA STOX1 SAMSN1 CALHM6 MFN2 CTNNA1 MRPS9 CACNA1A SLC41A1 NDUFAF2 PTGR3 SLC12A7 MED21 TREML4 LPAR2 DYNLT2B FTCDNL1 MRPS10 HADH FAS POLM ARPC5L CCT3 PLEKHG3 RIPOR2 RNF150 ZNF600 BIN1 BAHD1 DOK2 NQO2 BIN3 STXBP2 INAFM2 KNSTRN CMC1 CLEC4F MAP9 TPD52 B4GALNT3 METTL26 TPGS2 SUPT5H SRP72 DKK3 PRR4 IL15RA EIF2A TBCD ACO2 GPN3 VNN1 EMC9 DNAAF1 HSPA1B SHMT2 NDUFA12 RAB29 ZNF501 PEX11G ZSWIM7 CCR6 TMEM220 THBS1 DRC8 YDJC GM2A DPY19L1 PDXK UFL1 PPM1M SPRYD4 GTF2H1 LAP3 SUSD3 PKIA NSUN4 MGST3 KLHDC10 AGL RPS5 USP44 GCK ATP6V1E2 SLC44A5 COX6B1 ZBTB10 FASN SELENOM ULK4 ZNF738 NAGK OSGIN2 NDUFA3 ARID5B DMXL2 SKAP1 CEP128 DUS2 CCS ADRB1 SNPH ESR2 CSTB TMEM217 REEP3 LRRCC1 LACTB LCOR PAPOLA FPGT SYVN1 TRAPPC10 SAPCD2 MS4A7 EEF1AKMT2 HM13 TEDC1 GAPDH CPEB2 DHX32 SCAMP4 BCL2L14 KRT86 CENPK GRHPR CCT4 WASHC3 GBP3 NT5C3B NEDD1 VIPR2 TSTD1 PPP1R14B RIBC2 EMC2 CEP19 TRIM22 PLXDC1 SERAC1 TMTC4 RNASEH2C ATP5F1A RPL11 ATP1B2 WIPI1 LILRB4 GNG8 MORN3 ATP5MC2 FHL3 FOXN2 PAG1 SPATC1L ERN1 COPB1 DDX5 METTL22 ROGDI LRRC14 LILRA1 ZNF493 HSD17B12 HLA-DRB5 QTGAL YWHAH RPL12 SIGLEC14 DDT FAM168B KRT1 ASGR2 RFXANK FAM114A1 LSP1 NOD2 RNF43 DNTTIP1 NCLN TAPBP LRRC37A2 CACNA2D4 SH3YL1 GSDMA MT1E CTSC NPC2 TSSK6 NOD1 ZNF773 NTNG2 SAXO6 POLR2A CCDC74A TPMT TCIRG1 CKAP2 FKRP MAP7D1 TNFSF13 ENOSF1 SLC67A1 ACCS KISS1R ARL17A RPS10 FZD6 ANAPC13 MMEL1 DNAJC25 GPR27 CHGB FPR1 SGCB BMAL1 SETD9 PLA2G4C KLRC4 P2RX1 RPL28 ATG10 KANK1 MRPL14 DR1 RALA RAD51C FIGNL1 FCHO2 MDM4 CAPG SYTL2 PNP GSDME CCDC25 CTSL KLRG1 CHURC1 RPL36AL SLC22A5 ZNF595 LIPN ADAM12 LPIN2 TMED9 LRP12 DDRGK1 ACOT13 FGFBP2 EVI2A CDC7 EBLN2 NHERF1 DNTT GDPD5 HSD17B7 CCDC12 REX1BD POU6F1 U2AF1L4 ANKRD44 NDFIP1 RBM11 COX17 HP CLK4 GLTP GFPT1 TACSTD2 UBE2N NRROS LATS2 NAA38 MAP3K7CL HMBOX1 UNC5B KCNMA1 DBI CD52 ITGB2 ZNF257 CCL4L2 LRP6 SERPINB10 ZC2HC1A SIRPB2 HIGD2A ANKUB1 EPHB2 AKAP10 CDC42EP1 SCGB3A1 ID3 PWWP2A RBM43 CPA5 CD40 TMEM60 ZNF875 MYH11 TMEM273 YBEY CRACR2B UGDH CCDC32 NOP10 NSG1 VPS29 PPIL3 CXCL9 MBTPS1 PPFIBP2 LLPH SYNM ZFP57 TMEM41B TOMM7 CXCL5 BTN2A1 CARMIL1 PF4V1 ZNF708 RPH3A SLC7A8 COX6B2 TNNT3 MRPL42 VMA22 GATC ARHGAP11A POMC RPS9 ANKLE2 TSTD3P MARK3 F13A1 CDA ZNF83 NTAN1 SCD5 BRD7 PSD4 ADPRHL1 NBPF3 ATP5PO NINL CCDC152 SPSB2 CENPU NDUFS5 RDX IFFO2 PFKP LAPTM5 PLEKHH2 FES PRKCA ZNF302 DYNC2H1 CWF19L1 CTSG HDDC3 C2orf92 ATP9A NT5C3A ZNF586 ZFP28 ADCY7 TAPBPL IFITM3 PCSK5 ZNF677 RPS8 CTSK PADI2 PLEKHA1 RPL10A PCBD1 RAB6B VAMP5 NELL2 DAD1 ZNF385C NSA2 CEP15 ZG16B STAP1 CNOT9 SNX16 DDX43 TMEM80 PGGT1B PRKCB HLA-E KRI1 BCL7B DDX39B RAP1B CCDC146 FAM91A1 SVBP SDC4 RGS16 BKGD KPNA2 CRYL1 TMEM204 SIDT2 ADCY9 IL32 MPC1 XPNPEP3 NMRAL1 FADS2 PTK2B ETV7 EEA1 PACRGL PAX8 TMEM18 HLA-DOB TIMM10B CCDC15 PPIE BLVRA CLEC4E DLG5 RPS3A ATP2A1

Column: 13059_2023_2897_MOESM10_ESM.csv--TF
Caption: the promoter regions of co-eGenes for 7 of the 19 SNP–eGene pairs (Additional file **10**)  Additional file 10: Table S15. TF enrichment of co-eGenes co-eGenes associated with the same eQTL, for all eQTLs with at least 5 co-eGenes, using the Remap 2022 ChIP-seq data
Genes (237): PAX8 SRSF4 BRCA1 IRF9 E2F8 NFATC1 PKNOX1 WDR5 ETV6 ARID1B TAF7 MAFG ZFX BMI1 TOP2A THRA SMAD1 USF2 ZNF281 IRF5 TAF9B ZNF207 ZNF700 PBX3 ESRRB ZNF324 ZKSCAN1 MEF2C RBP2 AFF1 PHF20 PAX5 RFX1 MTA3 SIRT6 E4F1 KAT7 NOTCH1 ARNT TAL1 JMJD1C SNRNP70 BACH2 USF1 SKIL MNT TSC22D4 BRF1 ZNF184 FLI1 AR ZNF75A PRPF4 TASOR NCOA2 EP400 TEAD1 BCL3 NR2F2 ZNF253 MAFF GATA2 TEAD2 INTS13 RBM14 PML SIN3A HES1 TRIM22 ZNF148 ZNF280A CREBBP SREBF2 RBM22 TERF2 RXRA POU2F2 GTF2B HDAC6 ZNF165 NCOR1 CHD4 SMAD5 E2F3 NCOA6 TBP MCM5 SAFB2 KAT2B EBF1 BRD9 BATF PCBP2 KLF13 E2F1 ASH1L SRF FOXM1 ZBTB12 CEBPD CDK7 NR4A1 NIPBL ZNF318 YBX1 SRSF3 ZZZ3 MYNN VDR RBPJ WRNIP1 FOSL1 ZNF639 ZNF597 TRIM28 MIER1 CEBPA ATF4 HEY1 IRF1 DDX20 IRF2 RBM39 TCF7 MAF ETV1 ZHX1 CEBPB MXI1 RBM15 SIN3B DNMT1 TBX21 FOXK2 HNRNPC FOXO3 CBX1 ZBED1 TRIM24 LYL1 PPARG SRSF9 HDAC3 HNRNPL KAT2A BATF3 ELF4 CDC5L LMO1 TAF15 CHD1 CD74 FOS ARHGAP35 DRAP1 PTBP1 STAT1 MCM7 RAD51 SMC1A HSF1 TERF1 NFATC3 PHB2 FOXO1 NFIA PATZ1 STAT5A ZNF445 NONO ZNF175 PYGO2 ZNF41 AHR ZNF592 BCL11A CHD7 ZNF687 GATA3 EPAS1 LEF1 TBL1XR1 JUNB DIDO1 CREB3L1 SNIP1 THRAP3 NR1H3 NFE2L1 ZBTB1 GTF2A2 KLF6 EZH2 HDGF STAT2 ZNF764 NFIC CBX7 MEF2A TRIP13 ATF2 GMEB1 POU5F1 CCAR2 SRSF7 EWSR1 BCLAF1 NCOR2 SMAD3 RARA ZNF217 ZNF239 ARID5B KLF5 HDAC8 ZNF18 MEF2D HNRNPUL1 ELK1 CDK8 SIX5 NR2C2 NCOA1 BCL6 TP73 ZNF274 NFRKB U2AF1 JUN ZNF114 CEBPG HOXA9 SHOX2 SRSF1 CBFB MBD2 ZNF197

Column: 13059_2023_2897_MOESM12_ESM.csv--gene
Caption: immune-mediated diseases (GWAS SNP p-value < 5 × 10−8, FDR < 0.05, Additional file **12**)  Additional file 12: Table S17. Enrichment of co-eGenes for GWAS results
Genes (21): DIP2A RPS26 HLA-DQA2 MS4A7 CTSC C20orf204 RNASET2 TMEM176B PRMT2 CD52 DNAAF1 CMTM8 CLN8 SMDT1 MYOM2 GNLY PASK SH3YL1 LGALS2 KRT1 TMEM176A

Column: 13059_2023_2897_MOESM14_ESM.csv--co_egene
Caption: most important traits from the enrichment analysis (Additional file 13: Table S18, Additional file **14**)  Additional file 14: Table S19. Colocalization results for co-eQTL signal with GWAS signal
Genes (499): PDCD1 CST3 ARPC2 SELL HNRNPA2B1 RPS10 TENT5C UQCRH RPL26 GIMAP7 NELL2 CDCA7 TSPO LGALS1 APBA2 CCR6 EIF3D RPS13 KLRD1 KLRF1 EEF1G LTB HLA-DPA1 TOMM7 RPS15 MYL6 HADHA AP1S2 NOP53 RPS2 PDE3B RPL19 RNF213 C19orf53 FAS SYNE2 RPL3 BHLHE40 RPS18 HOPX RPS12 REL CD37 PASK ARF6 BEX3 ARPC3 RPL15 EML4 ATP6V0E1 GNLY TMSB10 RPL17 SCML1 RNF19A FLNA NKG7 RPLP2 EIF3K EMP3 CD7 RPS28 MCL1 RILPL2 CREM CXCR4 S100A9 MT-ND1 CD52 S100A11 CLIC1 OXNAD1 CCL4 HLA-C RGS10 YWHAB SRSF3 IGBP1 RPS6 CD99 COX7C MT-CYB TRABD2A GALM PSMB9 UBE2J1 PRF1 SLC25A6 NAMPT EIF2S3 PTPRCAP RPS11 FAU FYN ZFP36 ZFP36L2 YBX3 RPS3A RPS15A TMSB4X CCR7 TCF7 TAGLN2 PMAIP1 RPL38 OAZ1 TPM4 NDFIP1 PFDN5 EEF2 RPLP1 COX7A2L RPL6 ANP32B RPL34 RPS16 AIF1 CCL5 HLA-E POMP VMP1 KLF2 GZMA SMIM26 KLF6 LDHA ATP1A1 UQCRB RPL21 RPS29 FGFBP2 TPI1 JUND TESPA1 RPL32 MT2A GK RPL12 ABLIM1 RPS3 GPR183 SC5D CXCR3 ID2 DUSP4 SEC11A RHOH SH2D2A ZEB2 RPL11 CD8B B2M SPOCK2 EIF3H IDS TNFRSF1B BTF3 TPT1 YWHAZ RPL18A EVI2B DOK2 GZMH RPL22 RPL35 FMNL1 EZR CD74 KMT2E FCGR3A ARID5B EIF3L TTC38 HNRNPA1 ISG20 DDX5 PPA1 C1QBP TNFAIP2 CFAP36 CXCL8 SLC7A7 MRPS21 HLA-DQA1 ATP5PO CCR4 PTPRC MYO1F NSMCE1 GYPC TYROBP RPL41 RGS1 COTL1 RPS14 CRIP1 C12orf75 RPS4Y1 CD55 SAT1 LYZ RCAN3 SLC25A5 ACTN1 FHIT ENTPD1 CD44 RPLP0 IFITM2 CSTA C12orf57 FCMR RPL14 NUCB2 MYL12B CTSW CCT8 ARAP2 LEF1 HLA-B PRMT2 RACK1 UBA52 RBIS NRGN SOD2 APEX1 CALM2 RPL7 RPL31 ITGB1 MT-ND4 PRDX1 TNFRSF18 SMDT1 TYMP SERF2 PPP1R15A ACTN4 IMPDH2 TNFRSF4 ATP5F1E TIGIT PTMA DNAJB6 HLA-DPB1 EEF1B2 RPL27 EIF1 HMGB1 ANXA2R DRAM2 RPS8 ATP2B4 COXFA4L3 H3-3B GAPDH ABHD14B ST13 YBX1 SRP14 RPS21 QPCT SATB1 RPS9 MT-ND2 EEF1A1 MT-CO1 NPM1 ADTRP RPL23 CFL1 NOSIP CD81 RPS23 RPL23A TMEM123 KLRC1 SLA TNFAIP3 IKZF1 CLEC4A RPL36A RPL24 TXN RPS26 GZMM RPL35A EIF3G TATDN1 SSR2 ANXA2 ADAM19 ALKBH7 VCAN DYNLL1 RPL27A PTAFR MT-CO2 LCP1 MT-ATP6 EPB41L3 EIF3E NFKBIA PLEK PSMA7 RETREG1 RNASE6 RPL18 KLRB1 RPS5 RPL7A FOXP3 NSA2 CD48 CDKN2D LGALS2 SH3BGRL3 VMO1 RPL28 IL7R EIF4B LSM5 LGALS3 FTL MYH9 RPL5 SYNE1 RPS4X RPS20 SRSF2 COMMD6 RPL36 NOG RPS7 METRNL RPS27 TSHZ2 RPL39 PPP2R5C SNRPD2 IL18 SRGN EBPL C1orf21 BLVRB HLA-DMB SVIP RPL13A CCDC57 SLC7A5 GNG2 CD27 HLA-DRB1 HLA-A PTPN7 RPL8 RPSA CLDND1 MAL APRT CAPG EEF1D ARMH1 TMA7 CCNG1 NIBAN1 S100A6 SH3YL1 CST7 RPL9 ATP5F1A UBB DAP3 CXCR6 CDC42 SUCLG2 RPL30 ANXA5 TXK AK5 EIF3M HLA-DMA AKAP13 IL32 RAB8B HLA-DRA HLA-DRB5 PFN1 RPS25 RPL10A CLIC3 ANXA1 AHNAK RPL37 TKT CRTAP VIM ARPC1B LTA4H RPL37A RPL4 EIF2A LYPD3 ARHGDIB ERP29 MT-ND5 MT-CO3 RPSA2 FBL TOMM20 LYRM4 DBI ERGIC3 CYBA SUB1 ITGB2 TMEM243 PTP4A2 CLNS1A IER2 TGFBR2 S100A4 BTG1 LDHB NIBAN3 CMPK1 TGFB1 SNRPF ALOX5AP EIF4A1 CAMK4 RPL10 RPL29 UGP2 MZT2B TUBA4A NACA LETMD1 UXT MYC SPON2 CFAP68 ATP1B3 H3-3A FOXP1 HSP90AA1 SRSF7 S100A10 RBM39 ATP2B1 HIGD2A COX4I1 FLT3LG MAF RORA MAP1A NR3C1 CMC1 RSL1D1 APOBEC3G S1PR5 CALM1 CD3E RIC3 LMNA SRSF5 IPO7 RAP1B ZFAND1 CD58 FTH1 RPS19 CALR SAMSN1 PIK3IP1 RPS27A DUSP2 SBDS RPL13 AKNA PABPC1 HERPUD1 GPX1 ACTB HSPB1 RPS24 GZMB EFHD2 MNDA ATP5MC2 APOBEC3C HLA-DQB1 CHCHD2 UBC GIMAP2 GIMAP1 RUNX3 EIF3F
